Paper: PMC9232502
Gene lists read by software from the paper's tables and supplementary files (Rummagene). Names were converted to human gene symbols, whatever the organism studied; row order is not kept.

Column: 41598_2022_Article_14604.nxml--Gene_symbol
Caption: **1**  qPCR primer sequencesLDLRReversePTGDSABCA1LPCAT3IDOLβ-ACTIN
Genes (5): LPCAT3 MYLIP LDLR ABCA1 PTGDS
